Paper: PMC4316632
Source: Rummagene, which extracts columns of genes from supplementary tables. Genes are given as human symbols even where the study used another organism, and not in the table's order.

Column: evu279.pdf-4-Gene_Name
Genes (8): ARRDC2, BYSL, COMP, HSF1, SEMA4D, SSPN, VWF, YES1
